Paper: PMC11395162
Gene lists read by software from the paper's tables and supplementary files (Rummagene). Names were converted to human gene symbols, whatever the organism studied; row order is not kept.

Column: 13046_2024_3186_MOESM5_ESM.xlsx-Sheet1-Gene_Names
Genes (157): AATF, ACTBL2, ACTG1, ACTN4, AIF1L, AMMECR1L, ANXA2, APOBEC3F, ASF1B, ATAD2, ATP5PO, B3GALT6, BOP1, C10orf90, CASC3, CDC42, CDC73, CEP170, CNBP, CNOT9, CRKL, CSRP2, DAP3, DCAF7, DCTN6, DDOST, DGCR8, DHX38, DLX6, DNAJC9, DNMT1, DNMT3A, DOCK7, DPM1, DUSP11, EIF2S1, EIF3K, EMD, ENO2, FLNA, FMR1, FRG1, FYTTD1, GLYR1, GNAI3, GNAS, GNB1, GPC4, GTF3C4, GTPBP1, HDAC2, HDGFL2, HMG20A, HOXD13, IMP4, IQGAP1, JUP, KIF22, KIF23, KLHL12, LIN28B, LMO7, LRCH3, MCM3, MRE11, MRPL11, MRPL3, MRPL39, MRPS7, MSH6, MSI1, MSI2, MTHFD1, MYH10, MYL6, MYO1B, MYO1C, MYO6, NAA40, NDUFA10, NIFK, NKX2-5, NOC4L, NSD2, NSMCE1, NTHL1, NUBP1, PAK1IP1, PALM2AKAP2, PATJ, PBRM1, PGAM5, PHIP, PITX3, PNKP, PNO1, POLR2C, POLR3F, POT1, PPIE, PPP1CB, PPP1CC, PPP2R1B, PPP3CA, PRDX4, PRPF40A, PSIP1, QKI, RACGAP1, RBM10, RBM12B, RBM28, RFC4, RNF2, RPA2, RPF2, RPL18A, RPL19, RPL28, RPL34, RPL5, RPS11, RPS3, RPS5, RSL24D1, SCAF11, SIPA1, SKP1, SLC25A11, SMCHD1, SPECC1L, SPTAN1, SRPRB, SSBP1, SSR4, STARD13, TDRD3, TERF2IP, TFAM, THOC5, THOC7, TIMM50, TIPRL, TK1, TMEM33, TMOD3, TOP1, TOP2B, TPM4, TRIM26, TRIP12, TUBB3, UBTF, UTP14A, WDR87, YBX1, ZCCHC14
